Paper: PMC10622801
Gene lists read by software from the paper's tables and supplementary files (Rummagene). Names were converted to human gene symbols, whatever the organism studied; row order is not kept.

Column: DataSheet_3.xlsx-Sheet1-Primer_sequences
Caption: GAPDH as the housekeeping gene. All the sequences of the primers are listed in **Supplementary File 3**  Click here for additional data file
Genes (5): THBS2, COL6A1, POSTN, GAPDH, LOXL1
